Paper: PMC4565768
Gene lists read by software from the paper's tables and supplementary files (Rummagene). Names were converted to human gene symbols, whatever the organism studied; row order is not kept.

Column: v1.xml-Table_2-Unnamed_0; v1.xml-Table_3-Unnamed_0
Genes (10): IL17A, IL6, IL2, IL13, IL5, IL10, CCL2, IL7, IL4, CRP
